Paper: PMC8884250
Gene lists read by software from the paper's tables and supplementary files (Rummagene). Names were converted to human gene symbols, whatever the organism studied; row order is not kept.

Column: Table_2.xls-riskDiff-Table_S2_Differentially_expressed_genes_based_on_high-and_low-risk_group
Caption: change | > 2 and p < 0.05 in two groups was displayed in **Table S2**  Click here for additional data file
Genes (337): ABCC3, ABCC8, ACTG2, ADAM12, ADAM33, ADM, AEBP1, ALOX5AP, AMER3, AMIGO2, ANXA1, ANXA2, APOBEC3G, APOL4, AQP1, AQP5, ARSJ, ASF1B, AVIL, B3GNT7, BCAT1, BCL2A1, BIRC5, C1R, C1RL, C6orf15, C7orf57, CA3, CA9, CACNG2, CALHM6, CARD16, CASP4, CCDC8, CCL18, CCL5, CCN4, CCNB1, CCNB2, CD163, CD248, CD48, CD52, CD58, CDC20, CDCA8, CDK4, CENPA, CENPK, CEP55, CFAP144, CFAP77, CFI, CHGB, CHI3L1, CHI3L2, CHODL, CHRNA1, CHRNA9, CLCF1, CLEC18B, CLEC5A, CLIC1, COL1A1, COL1A2, COL3A1, COL4A1, COL4A2, COL5A1, COL5A2, COL6A2, COL6A3, COL8A1, CP, CRABP1, CRTAC1, CSTA, CTHRC1, CUX2, CXCL10, CXCL11, CXCL13, CXCL8, CXCL9, CYP27B1, CYTL1, DDIT4L, DES, DIRAS3, DKK1, DLGAP5, DMRTA2, DPEP1, DPYD, DYNLT5, EEF1AKMT3, EFEMP2, EFHC2, EMILIN2, EMILIN3, EMP3, EN1, EPCIP, ESM1, F13A1, FABP5, FAM110C, FAM181A, FAM20A, FBLIM1, FBXO17, FCGBP, FCGR3A, FGFBP2, FKBP9, FLNC, FMOD, FN1, FOLR1, FOSL1, FOXJ1, FSTL1, G0S2, GAS2L3, GBP1, GDF15, GJB2, GOLT1A, GPNMB, GPR65, GPX8, GRIN3A, GSX2, GZMA, HAMP, HFE, HJURP, HK3, HLA-DQA1, HLA-DQA2, HLA-DRA, HOXA10, HOXA5, HOXB2, HOXB7, HOXC10, HOXD10, HOXD13, HOXD9, HP, HS3ST3B1, HTRA3, IBSP, IGF2, IGF2BP2, IGFBP2, IGFBP3, IL13RA2, IL1RAP, IL6, INA, ITGA5, JCHAIN, KCNE5, KCNIP2, KCNJ11, KCNK3, KDELR3, KIAA0040, KIF20A, KIF23, KIF2C, L1CAM, LAMB1, LGALS1, LGALS3, LGR6, LHX5, LIF, LOX, LOXL1, LOXL2, LSP1, LTF, LUM, LYZ, MAP1LC3C, MAP3K7CL, MARCO, MCUB, MELK, MEOX2, MET, METTL1, MFAP2, MMP14, MMP19, MMP7, MMP9, MOXD1, MSN, MSR1, MXRA5, MYBL2, MYBPH, NAMPT, NCAPG, NCOR2, NEK2, NIBAN1, NKX2-5, NNMT, NOG, NOS2, NPNT, NTS, OASL, OCIAD2, OSMR, OTOS, OTX1, PCLAF, PCOLCE, PDCD1LG2, PDGFD, PDLIM1, PDLIM4, PDPN, PHLDA2, PI3, PINLYP, PKIB, PLA2G2A, PLA2G5, PLAT, PLAU, PLAUR, PLBD1, PLEKHA4, PLP2, POSTN, PRF1, PTTG1, PTX3, RAB32, RAB34, RAB42, RARRES1, RARRES2, RBP1, RDH10, RGS16, RHOD, RNASE2, RPL39L, RRM2, RSPH4A, RTP5, S100A11, S100A4, S100A8, S100A9, SAA1, SAA2, SACK1D, SCRT1, SDC1, SEC61G, SECTM1, SERPINA1, SERPINA3, SERPINA5, SERPINE1, SERPING1, SERPINH1, SFRP4, SHOX2, SKA1, SLC17A8, SLC2A10, SLC43A3, SLC47A2, SLC7A3, SLN, SLPI, SMIM3, SNAI1, SOCS1, SOCS2, SOCS3, SOD2, SPAG4, SPINK8, SPOCD1, SPON2, SPP1, SPRY1, SPRY4, SRPX2, STAC, STC1, STEAP1, STEAP3, SVOP, TACC3, TAGLN2, TCEA3, TEAD2, TEAD3, TEKT1, TENT5B, TEX26, TFCP2L1, TGFBI, THBS1, TIMP1, TMT1B, TNFAIP6, TNFRSF11B, TNFRSF12A, TREM1, TRIM67, TROAP, TSTD1, TTR, TUBA1C, TWIST1, TXLNB, TYMP, UBE2C, VASN, VAV3, VEGFA, WDR38, XKR7, XKR8, ZMYND10
